Paper: PMC10010347
Source: Rummagene, which extracts columns of genes from supplementary tables. Genes are given as human symbols even where the study used another organism, and not in the table's order.

Column: crc-22-0136-s01.xlsx-ST1_Known_Germline_Variants-Gene_s
Caption: variants were compared with a ClinVar-derived list of known prostate cancer–associated germline variant regions (**Supplementary Table S1**)  Supplementary Table 1. Known Germline Variants. Supplementary Table 2. Germline Variants. Supplementary Table 3. Known Somatic Variants. Supplementary Table 4. Somatic Vars in NG Normal. Supplementary Table 5. NG WES QC Metrics. Supplementary Table 6. NG Cohort Description. Supplementary Table 7. TCGA Cohort Description. Supplementary Table 8. AA Germ Var Frequency. Supplementary Table 9. Somatic Variants. Supplementary Table 10. NG Somatic ClueGo Results  Click here for additional data file
Genes (97): RECQL, POLE, EHBP1, PDGFRA, NF1, DNAJC3, MUTYH, DNAJC6, CTNNA1, GALNT12, BUB1B, TGFBR2, BARD1, RET, POLD1, SDHA, CASR, ESCO2, AIM2, PIK3CA, ATR, COL1A1, ERCC8, PALB2, RINT1, ABRAXAS1, PKHD1, EPCAM, FANCC, RECQL4, CDH1, FAN1, MLH1, FLCN, SEMA4A, CTNNB1, RAD51C, CNTNAP2, BRAF, FANCI, MSMB, ELAC2, FANCE, KIT, CDKN1B, SMAD4, BAP1, AKT1, POLK, VRK1, WRN, RAD50, TERT, FLT4, CHEK2, BMPR1A, MSH6, BRCA2, RAD51, MSR1, MLH3, STK11, COL18A1, PMS2, PTEN, HOXB13, MSH3, RNASEL, PPP2R1A, TP53, IDH1, KRAS, APC, FANCA, CDKN2A, AXIN2, FGFR3, SMARCA4, NBN, MXI1, CDH3, TGFBR3, EP300, BLM, MME, MRE11, ATM, BRAT1, AR, REV3L, BRIP1, AKAP9, RAD51B, XRCC2, BRCA1, MSH2, FANCM

Column: crc-22-0136-s01.xlsx-ST2_Germline_Variants-Hugo_Symbol
Genes (27): MSR1, ERCC8, RAD51D, BARD1, BRCA2, NBN, PALB2, CHEK2, POLE, ESCO2, CNTNAP2, NLRP7, RAD51C, BRCA1, TP53, EPCAM, RNASEL, MSH6, RAD50, MLH1, APC, EP300, ATM, BRIP1, PMS2, AR, MSH2

Column: crc-22-0136-s01.xlsx-ST3_Known_Somatic_Variants-Gene_s
Genes (37): SPOP, DNAJC6, STK11, FLCN, BRCA1, CHEK2, PPP2R1A, BRCA2, APC, RET, PTEN, PIK3CA, EPHB2, MAD1L1, MSH6, ATM, ERBB2, TP53, AR, MLH1, DNAJC3, HRAS, POLK, IDH1, MAP2K1, CNOT9, FGFR3, KLF6, PMS2, DCC, BRAF, SMAD4, XPO1, EGFR, MSH2, MED12, CTNNB1

Column: crc-22-0136-s01.xlsx-ST4_Somatic_Vars_in_NG_Normal-Hugo_Symbol
Genes (239): KDM6B, PRDM13, VHL, NPHP3, AP5Z1, HARS1, RUSF1, PPP2R1A, BRAF, PLEC, TBC1D24, SHOX, SMAD9, SMAD4, MSH3, RANBP2, HBG2, DDR2, ACTN2, CD244, ACADVL, OTOF, BRCA1, GRM6, NBEAL2, ASCL1, APC, TGFB2, CHD7, APOB, SOX18, SH3TC2, CNNM4, PRKAG2, RNASEH2C, MBD4, IDH1, TSEN54, LDLR, ATP5F1E, DCC, SMPD1, AR, GDNF, DNAJC3, FZD4, LPL, SEPSECS, PAX8, USF1, AGXT, MSH2, ADAR, BTK, TNFRSF1A, CDHR1, LTA, MSH6, RYR1, DNAJC6, CD44, FOXF1, METTL23, TP53, ROBO3, MED12, LAMA4, DHCR7, GABRA2, BRCA2, LFNG, SLX4, RHBDF2, TMIE, ATXN3, KLF6, ABCA4, RNF212, PRX, RP1, RET, PLEKHM2, FANCA, RAD51, MLH1, LAMA2, ANK2, ABCC1, NLRP12, PAH, LMX1B, DHFR, SMARCAL1, ZFYVE26, STAT3, PTPN1, GALT, TTBK2, APOA5, NHLRC1, SLC52A2, TSEN34, FASTKD2, ZNF526, TARS1, LMAN1, CNTNAP2, IMPDH1, PIGQ, PRC1, MDM2, ZEB2, FANCD2, DNAH5, BLOC1S3, PMS2, VCL, HADHA, ELP1, VEGFA, ITGB2, MMP2, CHI3L1, WDPCP, JMJD1C, PEX5, LRTOMT, CLCN7, GNS, ADAMTS2, RP1L1, EPCAM, UGT1A10, ROGDI, GHRHR, GSS, MEFV, IGF2BP2, CBL, ANO5, LST1, MAT1A, LHCGR, PEX1, PPAN, COL6A2, FLCN, IFT140, OBSL1, C10orf105, NDUFAF3, OTOGL, G6PD, SCN4A, STK11, ERBB2, DSP, PRKRA, HMGCS2, ARHGEF15, EDARADD, SPOP, HOGA1, WT1, ARSB, ESCO2, ASPM, SERAC1, MYO7A, RBCK1, PPAN-P2RY11, MEF2C, TCTN2, CASQ2, CAPN10, POLK, KIF1C, HRAS, CUL7, TBXT, PYCR1, USH2A, CLN6, IL2RA, USH1C, LARGE1, CHEK2, EPHB2, TRIM32, WRN, IFIH1, SBF2, FGFR3, CYP27B1, COL6A1, GATA4, ENPP1, RYR3, TERT, TTN, TNNI3, RAB33B, SLC35A1, TJP2, RAB7A, CUBN, XPO1, PLEKHG5, EIF3G, ATM, MAD1L1, MYH7, DIS3L2, CYP4F22, CTNNB1, COL1A1, ABCA12, PIK3CA, TBL1XR1, EGR2, EN2, TBX4, PROS1, CAPN3, ETFA, PRPF31, BANF1, DNAL1, PTEN, CFTR, CDH23, GPC6, PNPO, PFKM, EGFR, MAP2K1, EDAR, LIG4, ELN

Column: crc-22-0136-s01.xlsx-ST8_AA_Germ_Var_Frequency-Gene
Genes (17): CNTNAP2, RAD51D, BRIP1, RAD51C, BRCA2, BARD1, RAD50, MSH2, RNASEL, MSH6, MSR1, CHEK2, NBN, PMS2, TP53, BRCA1, ERCC8

Column: crc-22-0136-s01.xlsx-ST9_Somatic_Variants-Hugo_Symbol
Genes (412): BAX, TCOF1, HJV, TICAM1, PCARE, SLC26A4, KIF1A, NPHP3, LDLRAP1, KCNT1, MYOM1, INVS, DOCK8, NPHP4, CHRNE, LYST, EXT1, AP5Z1, DYNC1H1, RELN, TK2, DICER1, PYGL, ALMS1, FOXI1, PPP2R1A, CNGB3, IGHMBP2, HNF1B, FH, BRIP1, HNRNPA2B1, GNPTAB, PROC, NDE1, TF, COL6A3, EGLN1, RET, VHL, NPC2, CDKL5, IRS4, BRCA2, POLK, P3H2, BRCA1, SLC22A5, TREX1, PLCB1, SPTA1, MVK, MERTK, COQ4, CACNA2D2, TMPRSS3, NOTCH1, CARD14, EZH2, CHAT, COL6A2, ACAD8, HMBS, RBM20, GNPAT, BSCL2, F2, CTNNB1, COLQ, KCNC1, RASGRP2, ATP7A, DPYS, SLC24A1, CDK5RAP2, SLC4A1, OCA2, CHEK2, NF1, RAI1, ASRGL1, PEX12, HFE, ALDH6A1, HNF1A, SCN4A, KCNH2, MYL2, DNAJC3, PTEN, PRDM8, MED12, HOGA1, MSRB3, MMACHC, IQSEC2, LAMA2, SNAI2, CC2D2A, EIF2B1, HEXA, MLH1, MYBPC3, GUCA1A, SCN5A, PCSK9, SMARCA2, MYO7A, DIS3L2, MFN2, HARS2, RELA, CLN3, TSC1, SLC27A5, TAP1, NPC1, ABCC8, FSCN2, BMP2, RANGRF, MSH3, RP1, PPP2R2B, CDH23, HBA2, PEX10, DCC, EGFR, KLF6, CARS2, CLDN19, ALPK3, ALK, LRP2, VCAN, FBN2, FERRY3, ADA, PNPLA2, CREBBP, IL12RB1, VPS13B, TTC7A, NRXN1, WDR19, BICD2, HSD3B7, DST, ADAT2, PLEKHM2, AXIN2, SLC30A10, TCIRG1, PRNP, TNNT2, TUBGCP6, RYR1, NPHS1, WDR72, MAD1L1, ACTA1, DYSF, EXOSC9, PRKAG2, KIF7, POLE, CACNA1S, MAT1A, IL2RA, LAMA1, NDUFS3, MRE11, SYNE1, GLDC, MYO5B, LHFPL5, XPO1, FANCA, AGRN, ADSL, PITRM1, RHAG, SMAD4, MYO15A, UNG, LOXHD1, SCN10A, KCTD7, RELCH, PCCB, COL3A1, SMARCA4, FLNC, SMAD3, TIMM50, CD3D, LDLR, ALDOA, FBP1, GABRB2, CHKB, CDHR1, FRMPD4, GSS, AAAS, INF2, HMGCL, ATP13A2, GABRD, MMAB, RAD51D, IFNGR2, TBX20, SPOP, RAD51C, RAG2, CNGA3, AKT1, C7, ATM, FRAS1, SDCCAG8, NIPA1, FGFR3, FLCN, SERPINB6, ITGA7, RAPSN, CYP4V2, NPRL3, KCNQ3, RAB7A, STAT3, SLC17A5, CR2, ERBB2, POMGNT1, APC, SLC25A22, BCKDHA, MYO5A, BAAT, LIAS, HBQ1, PAX2, CACNA1H, DNAI2, LHB, DNAH1, EPHB2, DNAJC5, GAA, CBS, FLVCR1, AR, CACNA1A, MYPN, MKS1, TNFRSF6B, SH3TC2, CSTB, ACVRL1, SMPD1, SGCE, DTNA, PKHD1, MSH2, POMT2, CCBE1, GALNT12, SLC12A5, PCNT, PRKCG, HTR2C, XRCC2, FAH, PSPH, FANCG, GRN, COL12A1, BTD, STRC, MGAT2, FRRS1L, MAP2K1, PEX6, MESP2, CTNNA1, NIPBL, ARSA, SDHA, ANK2, CARD10, GPC6, TTC21B, KCNMA1, PON1, TP53, RGS9, POLD1, KDM6A, PANK2, CBL, SEC61A1, GDF6, PKP2, STK11, COG7, SLC52A3, MLH3, TNFRSF11B, CTNNA3, TFR2, PAH, RBBP8, DSG2, TPM2, CAPN3, IDH1, ABCC2, SLC1A1, FBN1, ADAMTS18, ELANE, MEF2C, NDUFA10, CDH15, DNAJC6, PNP, COG5, NBN, PEX1, PIK3CA, PRKN, BRAF, RPGRIP1L, USH1C, LMNB2, NLRP12, SLC35C1, SMARCAL1, MYH9, MSH6, DES, ZNF423, FANCD2, CHRND, TAPBP, MYH11, SGCA, MC2R, ATP7B, TTN, ZNF469, LRP4, ST3GAL5, USH2A, DYNC2H1, COL5A1, PALLD, SBF2, FERMT3, PRRT2, HEXB, MYH7, CDK4, GUCA1B, NUP107, VPS45, NTRK1, PCCA, SCN1A, EHHADH, BBS12, PDZD7, TUSC3, PDE6H, KANSL1, TNNC1, MBD5, ALOXE3, KCNE2, MEFV, HCN1, RP1L1, PMS2, SCN2A, TGFBR1, HRAS, ADAMTS2, IGF1R, IL17RA, PLEC, VSX2, WRN, FANCI, CCDC170, SLC12A1, TNFRSF13B, BLM, ALS2, SMAD9, POLR3B, RYR3, LAMA4, KRAS, CFTR, ARHGEF18, MTMR2, HNRNPH2, TRPM4
